Paper: PMC11962401
Source: Rummagene, which extracts columns of genes from supplementary tables. Genes are given as human symbols even where the study used another organism, and not in the table's order.

Column: cir-24-0259_supplementary_figure_16_supps16.pdf-0-Gene_name
Genes (16): BATF3 CCR7 GZMA GZMB GZMH GZMM IFNG IL7R LAG3 LEF1 MYB PDCD1 PRF1 SELL TIGIT TNF

Column: cir-24-0259_supplementary_table_1_suppst1.xlsx-Target_gene_list_in_library-List_of_immune-related_genes_targeted
Genes (1104): A2M ABCB1 ABCB11 ABCB9 ABCC2 ABCG2 ABL1 ADA ADAM9 ADGRE1 ADGRE5 ADGRG1 ADGRG3 ADORA2A AHI1 AICDA AIM2 AIRE AKT3 ALAS2 ALCAM AMBP ANKRD35 ANLN ANP32B ANP32E ANXA1 ANXA5 AOC3 APOBEC3G APOE APP AQP9 ARG1 ARG2 ARHGEF7 ARL4C ASF1A ATAD2 ATF1 ATF2 ATF6B ATG10 ATG12 ATG16L1 ATG5 ATG7 ATM AURKA AURKB AXL AZU1 B2M B3GAT1 BACH2 BATF BAX BCL10 BCL11B BCL2 BCL2A1 BCL2L1 BCL3 BCL6 BID BIN2 BIRC3 BIRC5 BLK BLM BLNK BMI1 BORA BPI BRIP1 BST1 BST2 BTG1 BTK BTLA BTN3A1 BTN3A2 BUB1 C1QA C1QB C1QBP C1R C1S C2 C3 C3AR1 C4B C4BPA C5 C6 C7 C8A C8B C8G C9 CAMP CARD11 CARD9 CASP1 CASP10 CASP3 CASP5 CASP8 CASP8AP2 CBLB CBX5 CCDC125 CCL1 CCL11 CCL13 CCL14 CCL15 CCL16 CCL17 CCL18 CCL19 CCL2 CCL20 CCL21 CCL22 CCL23 CCL24 CCL25 CCL26 CCL27 CCL28 CCL3 CCL3L1 CCL4 CCL5 CCL7 CCL8 CCNB1 CCNB2 CCND2 CCND3 CCNE2 CCR1 CCR10 CCR2 CCR3 CCR4 CCR5 CCR6 CCR7 CCR8 CCR9 CCRL2 CD14 CD160 CD163 CD164 CD180 CD19 CD1A CD1B CD1C CD1D CD1E CD2 CD200 CD200R1 CD207 CD209 CD22 CD24 CD244 CD247 CD27 CD274 CD276 CD28 CD300A CD33 CD34 CD36 CD37 CD38 CD3D CD3E CD3G CD4 CD40 CD40LG CD44 CD46 CD47 CD48 CD5 CD52 CD53 CD55 CD58 CD59 CD6 CD63 CD68 CD69 CD7 CD70 CD72 CD74 CD79A CD79B CD80 CD81 CD83 CD84 CD86 CD8A CD8B CD9 CD96 CD99 CDC20 CDC25C CDC45 CDC6 CDC7 CDCA2 CDCA3 CDCA7 CDCA8 CDH1 CDH5 CDK1 CDK4 CDK6 CDKN1A CEACAM1 CEACAM6 CEACAM8 CEBPB CENPA CENPE CENPF CENPU CERKL CES1 CFB CFD CFI CFP CHAF1B CHI3L1 CHI3L2 CHIT1 CHST10 CHUK CISH CKAP2 CKAP2L CKAP5 CKLF CKS1B CKS2 CLC CLEC10A CLEC2D CLEC4A CLEC4C CLEC4D CLEC4E CLEC5A CLEC6A CLEC7A CLSPN CLSTN3 CLU CMA1 CMKLR1 CMTM2 CNOT2 CNTNAP3 COL3A1 COLEC12 CORO1C CPA3 CR1 CR2 CREB1 CREB5 CREBBP CRP CSF1 CSF1R CSF2 CSF2RB CSF3 CSF3R CST7 CTAGE1 CTCF CTCFL CTLA4 CTRC CTSC CTSD CTSG CTSH CTSL CTSS CTSW CX3CL1 CX3CR1 CXCL1 CXCL10 CXCL11 CXCL12 CXCL13 CXCL14 CXCL16 CXCL2 CXCL3 CXCL5 CXCL6 CXCL8 CXCL9 CXCR1 CXCR2 CXCR3 CXCR4 CXCR5 CXCR6 CYBB CYFIP2 CYLD DAPK2 DDX43 DEFA3 DEFA4 DEFB1 DENND2D DIRAS2 DLGAP5 DMBT1 DOCK8 DOCK9 DPP4 DSCC1 DTL DUSP1 DUSP2 DUSP4 DUSP6 DYNC1LI2 E2F8 EBF1 EBI3 ECSIT ECT2 EDNRB EED EGR1 EGR2 EGR3 ELANE ELK1 ENG ENPP1 ENTPD1 EOMES EP300 EPAS1 EPCAM EPX ERAL1 ERAP1 ETS1 EWSR1 EXO1 EZH2 F12 F13A1 F2RL1 F5 FADD FAS FASLG FBXO22 FCAR FCER1A FCER1G FCER2 FCGR1A FCGR2A FCGR2B FCGR3A FCGR3B FCN1 FCRL2 FEN1 FEZ1 FICD FLT3 FLT3LG FN1 FOSB FOSL1 FOXJ1 FOXO1 FOXO3 FOXP1 FOXP3 FPR1 FPR2 FRYL FTH1 FUT4 FUT5 FUT7 FYB1 FYN G2E3 G6PD GAB2 GAGE1 GAS2L3 GATA3 GHR GIMAP2 GIMAP5 GIMAP7 GINS2 GLG1 GMNN GNAI2 GNLY GOLIM4 GPI GPR183 GTF3C1 GTSE1 GZMA GZMB GZMH GZMK GZMM HAMP HAPLN3 HAUS5 HAVCR2 HCK HDC HELLS HJURP HLA-A HLA-B HLA-C HLA-DMA HLA-DMB HLA-DOB HLA-DPA1 HLA-DPB1 HLA-DQA1 HLA-DQA2 HLA-DQB1 HLA-DQB2 HLA-DRA HLA-DRB1 HLA-DRB5 HLA-E HLA-F HLA-G HMGB1 HMGB2 HMMR HRAS HSD11B1 ICA1 ICAM1 ICAM2 ICAM3 ICAM4 ICOS ICOSLG ID2 IDO1 IER3 IER5 IFI16 IFI27 IFI35 IFIH1 IFIT1 IFIT2 IFITM1 IFITM2 IFITM3 IFNA1 IFNA17 IFNA2 IFNA7 IFNA8 IFNAR1 IFNAR2 IFNB1 IFNG IFNGR1 IFNL1 IFNL2 IFT80 IGBP1 IGF1R IGF2R IGLL1 IKBKB IKBKE IKBKG IKZF1 IKZF2 IL10 IL10RA IL10RB IL11 IL11RA IL12A IL12B IL12RB1 IL12RB2 IL13 IL13RA1 IL13RA2 IL15 IL15RA IL16 IL17A IL17B IL17F IL17RA IL17RB IL18 IL18R1 IL18RAP IL19 IL1A IL1B IL1R1 IL1R2 IL1RAP IL1RAPL2 IL1RN IL2 IL21 IL21R IL22 IL22RA1 IL22RA2 IL23A IL23R IL24 IL25 IL26 IL27 IL2RA IL2RB IL2RG IL3 IL31 IL32 IL33 IL33R IL34 IL36R IL3RA IL4 IL4R IL5 IL5RA IL6 IL6R IL6ST IL7 IL7R IL9 IL9R ILF3 INPP5D IRAK1 IRAK2 IRAK4 IRF1 IRF2 IRF3 IRF4 IRF5 IRF7 IRF8 IRGM ISG15 ISG20 ITCH ITGA1 ITGA2 ITGA2B ITGA3 ITGA4 ITGA5 ITGA6 ITGAE ITGAL ITGAM ITGAX ITGB1 ITGB2 ITGB3 ITGB4 ITK JAK1 JAK2 JAK3 JAM3 JAML JCHAIN JPT1 JUN JUNB KAT2B KCNE3 KCNJ2 KDELR1 KIF11 KIF20B KIF23 KIF2C KIR2DL1 KIR2DL3 KIR3DL1 KIR3DL2 KIR3DL3 KIT KLRB1 KLRC1 KLRC2 KLRC3 KLRC4 KLRD1 KLRF1 KLRG1 KLRK1 KRT86 LAG3 LAIR2 LAMP1 LAMP2 LAMP3 LAP3 LAT LAT2 LAYN LBP LBR LCK LCN2 LCP1 LDHA LEF1 LGALS1 LGALS3 LGALS9 LIF LILRA1 LILRA4 LILRA5 LILRB1 LILRB2 LILRB3 LILRB4 LIPA LRBA LRP1 LRRC32 LRRK1 LRRN3 LTA LTB LTBR LTF LTK LY86 LY9 LY96 LYN MAF MAF1 MAGEA1 MAGEA12 MAGEA3 MAGEA4 MAGEB2 MAGEC1 MAGEC2 MAP2K1 MAP2K2 MAP2K4 MAP3K1 MAP3K5 MAP3K7 MAP4K2 MAPK1 MAPK11 MAPK14 MAPK3 MAPK8 MAPKAPK2 MARCO MASP1 MASP2 MAVS MBL2 MCAM MCM2 MCM4 MCM5 MCM6 MEF2C MEFV MERTK MFGE8 MGST1 MICA MICB MIF MITF MKI67 MME MMP12 MMP9 MNX1 MPPE1 MPPED1 MR1 MRC1 MS4A1 MS4A2 MS4A4A MSH2 MSH3 MSH4 MSH5 MSH6 MSR1 MST1R MT1A MT2A MUC1 MX1 MYC MYCL MYCN MYD88 MYO18A MYO7A MZB1 N4BP1 NAMPT NASP NCAM1 NCAPD2 NCF4 NCK1 NCOR2 NCR1 NCR3 NDC80 NEFL NEIL3 NEK2 NFATC1 NFATC2 NFATC3 NFATC4 NFIL3 NFKB1 NFKB2 NFKBIA NIBAN3 NINJ2 NKG7 NLRC5 NLRP2 NLRP3 NOD1 NOD2 NOS2 NOTCH1 NR4A1 NR4A2 NR4A3 NRARP NRP1 NT5E NUF2 NUP107 NUSAP1 OAS1 OAS3 OSM PAM PASD1 PASK PAX5 PBK PCLAF PCNA PDCD1 PDCD1LG2 PDE7B PDGFC PDGFRB PDIA4 PDIA6 PECAM1 PHF10 PHLDA1 PI3 PIK3AP1 PIK3CD PIK3CG PIK3IP1 PIMREG PIN1 PLA2G1B PLA2G6 PLAU PLAUR PLCG2 PMCH PNMA1 PNOC POLA1 POLD3 POLH POLQ POLR1G PON2 POU2AF1 POU2F2 PPARG PPBP PRAME PRDM1 PRF1 PRG2 PRIM1 PRKCD PRKCE PRM1 PSEN1 PSEN2 PSMB10 PSMB7 PSMB8 PSMB9 PSMD7 PSRC1 PTGDR2 PTGS2 PTPN2 PTPRC PTTG2 PVR PYCARD PYCR1 QPCT RAD51 RAD51AP1 RAG1 RANGAP1 RBX1 REL RELA RELB REPS1 RFC2 RFLNB RGS1 RIGI RIPK2 RIPOR2 RNASE2 RNASE6 RNF149 RNF213 ROPN1 RORA RORC RPA2 RPN2 RRAD RRM1 RRM2 RUNX1 RUNX3 S100A10 S100A12 S100A7 S100A8 S100A9 S100B S1PR1 SAA1 SBNO2 SDC1 SDHB SELE SELL SELP SELPLG SEMA7A SEMG1 SERPINA1 SERPINB2 SERPINE1 SERPING1 SH2B2 SH2B3 SH2D1A SH2D1B SIGIRR SIGLEC1 SIGLEC5 SIRPA SIRPB1 SIRPG SKAP1 SLAMF1 SLAMF6 SLAMF7 SLBP SLC11A1 SLC25A15 SLC25A3 SLC25A37 SLC7A7 SMAD2 SMAD3 SMC4 SMPD3 SNAP47 SNCA SOCS1 SPA17 SPACA3 SPANXB1 SPIB SPINK5 SPN SPO11 SPOCK2 SPP1 SSX1 ST6GAL1 STAT1 STAT2 STAT3 STAT4 STAT5A STAT5B STAT6 SUSD3 SUV39H1 SYCP1 SYK SYT17 TAB1 TACC3 TAL1 TANK TAP1 TAP2 TAPBP TBK1 TBX21 TCF4 TCF7 TCL1A TCL1B TET2 TFAM TFE3 TFEB TFRC TGFB1 TGFB2 TGFB3 TGFBI THBD THBS1 THY1 TICAM1 TICAM2 TIGIT TIPIN TIRAP TK1 TLR1 TLR10 TLR2 TLR3 TLR4 TLR5 TLR6 TLR7 TLR8 TLR9 TMEFF2 TMEM97 TMPO TNF TNFAIP3 TNFRSF10B TNFRSF10C TNFRSF11A TNFRSF11B TNFRSF12A TNFRSF13B TNFRSF13C TNFRSF14 TNFRSF17 TNFRSF18 TNFRSF1A TNFRSF1B TNFRSF25 TNFRSF4 TNFRSF8 TNFRSF9 TNFSF10 TNFSF11 TNFSF12 TNFSF13 TNFSF13B TNFSF14 TNFSF15 TNFSF18 TNFSF4 TNFSF8 TNFSF9 TOLLIP TOP2A TOX TOX2 TP53 TPSAB1 TPTE TPX2 TRAF2 TRAF3 TRAF6 TRAT1 TREM1 TREM2 TRIB2 TSPAN32 TTK TUBB4B TXK TXNIP TYK2 TYMS UBE2C UBE2T UBE3A UBR7 UHRF1 ULBP2 UNG USP1 USP9Y VAV1 VCAM1 VEGFA VEGFB VEGFC VMO1 VNN2 VPREB3 VPS28 VSIG4 VSIR VTCN1 WARS1 WDHD1 WDR76 WT1 XBP1 XCL1 XCL2 XCR1 YBX3 YTHDF2 ZAP70 ZBED2 ZBTB16 ZC3H12A ZFP36L1 ZFP36L2 ZNF205 ZNF683

Column: cir-24-0259_supplementary_table_1_suppst1.xlsx-gRNA_library-List_of_gRNAs_used
Genes (1104): A2M ABCB1 ABCB11 ABCB9 ABCC2 ABCG2 ABL1 ADA ADAM9 ADGRE1 ADGRE5 ADGRG1 ADGRG3 ADORA2A AHI1 AICDA AIM2 AIRE AKT3 ALAS2 ALCAM AMBP ANKRD35 ANLN ANP32B ANP32E ANXA1 ANXA5 AOC3 APOBEC3G APOE APP AQP9 ARG1 ARG2 ARHGEF7 ARL4C ASF1A ATAD2 ATF1 ATF2 ATF6B ATG10 ATG12 ATG16L1 ATG5 ATG7 ATM AURKA AURKB AXL AZU1 B2M B3GAT1 BACH2 BATF BAX BCL10 BCL11B BCL2 BCL2A1 BCL2L1 BCL3 BCL6 BID BIN2 BIRC3 BIRC5 BLK BLM BLNK BMI1 BORA BPI BRIP1 BST1 BST2 BTG1 BTK BTLA BTN3A1 BTN3A2 BUB1 C1QA C1QB C1QBP C1R C1S C2 C3 C3AR1 C4B C4BPA C5 C6 C7 C8A C8B C8G C9 CAMP CARD11 CARD9 CASP1 CASP10 CASP3 CASP5 CASP8 CASP8AP2 CBLB CBX5 CCDC125 CCL1 CCL11 CCL13 CCL14 CCL15 CCL16 CCL17 CCL18 CCL19 CCL2 CCL20 CCL21 CCL22 CCL23 CCL24 CCL25 CCL26 CCL27 CCL28 CCL3 CCL3L3 CCL4 CCL5 CCL7 CCL8 CCNB1 CCNB2 CCND2 CCND3 CCNE2 CCR1 CCR10 CCR2 CCR3 CCR4 CCR5 CCR6 CCR7 CCR8 CCR9 CCRL2 CD14 CD160 CD163 CD164 CD180 CD19 CD1A CD1B CD1C CD1D CD1E CD2 CD200 CD200R1 CD207 CD209 CD22 CD24 CD244 CD247 CD27 CD274 CD276 CD28 CD300A CD33 CD34 CD36 CD37 CD38 CD3D CD3E CD3G CD4 CD40 CD40LG CD44 CD46 CD47 CD48 CD5 CD52 CD53 CD55 CD58 CD59 CD6 CD63 CD68 CD69 CD7 CD70 CD72 CD74 CD79A CD79B CD80 CD81 CD83 CD84 CD86 CD8A CD8B CD9 CD96 CD99 CDC20 CDC25C CDC45 CDC6 CDC7 CDCA2 CDCA3 CDCA7 CDCA8 CDH1 CDH5 CDK1 CDK4 CDK6 CDKN1A CEACAM1 CEACAM6 CEACAM8 CEBPB CENPA CENPE CENPF CENPU CERKL CES1 CFB CFD CFI CFP CHAF1B CHI3L1 CHI3L2 CHIT1 CHST10 CHUK CISH CKAP2 CKAP2L CKAP5 CKLF CKS1B CKS2 CLC CLEC10A CLEC2D CLEC4A CLEC4C CLEC4D CLEC4E CLEC5A CLEC6A CLEC7A CLSPN CLSTN3 CLU CMA1 CMKLR1 CMTM2 CNOT2 CNTNAP3 COL3A1 COLEC12 CORO1C CPA3 CR1 CR2 CREB1 CREB5 CREBBP CRP CSF1 CSF1R CSF2 CSF2RB CSF3 CSF3R CST7 CTAGE1 CTCF CTCFL CTLA4 CTRC CTSC CTSD CTSG CTSH CTSL CTSS CTSW CX3CL1 CX3CR1 CXCL1 CXCL10 CXCL11 CXCL12 CXCL13 CXCL14 CXCL16 CXCL2 CXCL3 CXCL5 CXCL6 CXCL8 CXCL9 CXCR1 CXCR2 CXCR3 CXCR4 CXCR5 CXCR6 CYBB CYFIP2 CYLD DAPK2 DDX43 DEFA3 DEFA4 DEFB1 DENND2D DIRAS2 DLGAP5 DMBT1 DOCK8 DOCK9 DPP4 DSCC1 DTL DUSP1 DUSP2 DUSP4 DUSP6 DYNC1LI2 E2F8 EBF1 EBI3 ECSIT ECT2 EDNRB EED EGR1 EGR2 EGR3 ELANE ELK1 ENG ENPP1 ENTPD1 EOMES EP300 EPAS1 EPCAM EPX ERAL1 ERAP1 ETS1 EWSR1 EXO1 EZH2 F12 F13A1 F2RL1 F5 FADD FAS FASLG FBXO22 FCAR FCER1A FCER1G FCER2 FCGR1A FCGR2A FCGR2B FCGR3A FCGR3B FCN1 FCRL2 FEN1 FEZ1 FICD FLT3 FLT3LG FN1 FOSB FOSL1 FOXJ1 FOXO1 FOXO3 FOXP1 FOXP3 FPR1 FPR2 FRYL FTH1 FUT4 FUT5 FUT7 FYB1 FYN G2E3 G6PD GAB2 GAGE1 GAS2L3 GATA3 GHR GIMAP2 GIMAP5 GIMAP7 GINS2 GLG1 GMNN GNAI2 GNLY GOLIM4 GPI GPR183 GTF3C1 GTSE1 GZMA GZMB GZMH GZMK GZMM HAMP HAPLN3 HAUS5 HAVCR2 HCK HDC HELLS HJURP HLA-A HLA-B HLA-C HLA-DMA HLA-DMB HLA-DOB HLA-DPA1 HLA-DPB1 HLA-DQA1 HLA-DQA2 HLA-DQB1 HLA-DQB2 HLA-DRA HLA-DRB1 HLA-DRB5 HLA-E HLA-F HLA-G HMGB1 HMGB2 HMMR HRAS HSD11B1 ICA1 ICAM1 ICAM2 ICAM3 ICAM4 ICOS ICOSLG ID2 IDO1 IER3 IER5 IFI16 IFI27 IFI35 IFIH1 IFIT1 IFIT2 IFITM1 IFITM2 IFITM3 IFNA1 IFNA17 IFNA2 IFNA7 IFNA8 IFNAR1 IFNAR2 IFNB1 IFNG IFNGR1 IFNL1 IFNL2 IFT80 IGBP1 IGF1R IGF2R IGLL1 IKBKB IKBKE IKBKG IKZF1 IKZF2 IL10 IL10RA IL10RB IL11 IL11RA IL12A IL12B IL12RB1 IL12RB2 IL13 IL13RA1 IL13RA2 IL15 IL15RA IL16 IL17A IL17B IL17F IL17RA IL17RB IL18 IL18R1 IL18RAP IL19 IL1A IL1B IL1R1 IL1R2 IL1RAP IL1RAPL2 IL1RN IL2 IL21 IL21R IL22 IL22RA1 IL22RA2 IL23A IL23R IL24 IL25 IL26 IL27 IL2RA IL2RB IL2RG IL3 IL31 IL32 IL33 IL33R IL34 IL36R IL3RA IL4 IL4R IL5 IL5RA IL6 IL6R IL6ST IL7 IL7R IL9 IL9R ILF3 INPP5D IRAK1 IRAK2 IRAK4 IRF1 IRF2 IRF3 IRF4 IRF5 IRF7 IRF8 IRGM ISG15 ISG20 ITCH ITGA1 ITGA2 ITGA2B ITGA3 ITGA4 ITGA5 ITGA6 ITGAE ITGAL ITGAM ITGAX ITGB1 ITGB2 ITGB3 ITGB4 ITK JAK1 JAK2 JAK3 JAM3 JAML JCHAIN JPT1 JUN JUNB KAT2B KCNE3 KCNJ2 KDELR1 KIF11 KIF20B KIF23 KIF2C KIR2DL1 KIR2DL3 KIR3DL1 KIR3DL2 KIR3DL3 KIT KLRB1 KLRC1 KLRC2 KLRC3 KLRC4 KLRD1 KLRF1 KLRG1 KLRK1 KRT86 LAG3 LAIR2 LAMP1 LAMP2 LAMP3 LAP3 LAT LAT2 LAYN LBP LBR LCK LCN2 LCP1 LDHA LEF1 LGALS1 LGALS3 LGALS9 LIF LILRA1 LILRA4 LILRA5 LILRB1 LILRB2 LILRB3 LILRB4 LIPA LRBA LRP1 LRRC32 LRRK1 LRRN3 LTA LTB LTBR LTF LTK LY86 LY9 LY96 LYN MAF MAF1 MAGEA1 MAGEA12 MAGEA3 MAGEA4 MAGEB2 MAGEC1 MAGEC2 MAP2K1 MAP2K2 MAP2K4 MAP3K1 MAP3K5 MAP3K7 MAP4K2 MAPK1 MAPK11 MAPK14 MAPK3 MAPK8 MAPKAPK2 MARCO MASP1 MASP2 MAVS MBL2 MCAM MCM2 MCM4 MCM5 MCM6 MEF2C MEFV MERTK MFGE8 MGST1 MICA MICB MIF MITF MKI67 MME MMP12 MMP9 MNX1 MPPE1 MPPED1 MR1 MRC1 MS4A1 MS4A2 MS4A4A MSH2 MSH3 MSH4 MSH5 MSH6 MSR1 MST1R MT1A MT2A MUC1 MX1 MYC MYCL MYCN MYD88 MYO18A MYO7A MZB1 N4BP1 NAMPT NASP NCAM1 NCAPD2 NCF4 NCK1 NCOR2 NCR1 NCR3 NDC80 NEFL NEIL3 NEK2 NFATC1 NFATC2 NFATC3 NFATC4 NFIL3 NFKB1 NFKB2 NFKBIA NIBAN3 NINJ2 NKG7 NLRC5 NLRP2 NLRP3 NOD1 NOD2 NOS2 NOTCH1 NR4A1 NR4A2 NR4A3 NRARP NRP1 NT5E NUF2 NUP107 NUSAP1 OAS1 OAS3 OSM PAM PASD1 PASK PAX5 PBK PCLAF PCNA PDCD1 PDCD1LG2 PDE7B PDGFC PDGFRB PDIA4 PDIA6 PECAM1 PHF10 PHLDA1 PI3 PIK3AP1 PIK3CD PIK3CG PIK3IP1 PIMREG PIN1 PLA2G1B PLA2G6 PLAU PLAUR PLCG2 PMCH PNMA1 PNOC POLA1 POLD3 POLH POLQ POLR1G PON2 POU2AF1 POU2F2 PPARG PPBP PRAME PRDM1 PRF1 PRG2 PRIM1 PRKCD PRKCE PRM1 PSEN1 PSEN2 PSMB10 PSMB7 PSMB8 PSMB9 PSMD7 PSRC1 PTGDR2 PTGS2 PTPN2 PTPRC PTTG2 PVR PYCARD PYCR1 QPCT RAD51 RAD51AP1 RAG1 RANGAP1 RBX1 REL RELA RELB REPS1 RFC2 RFLNB RGS1 RIGI RIPK2 RIPOR2 RNASE2 RNASE6 RNF149 RNF213 ROPN1 RORA RORC RPA2 RPN2 RRAD RRM1 RRM2 RUNX1 RUNX3 S100A10 S100A12 S100A7 S100A8 S100A9 S100B S1PR1 SAA1 SBNO2 SDC1 SDHB SELE SELL SELP SELPLG SEMA7A SEMG1 SERPINA1 SERPINB2 SERPINE1 SERPING1 SH2B2 SH2B3 SH2D1A SH2D1B SIGIRR SIGLEC1 SIGLEC5 SIRPA SIRPB1 SIRPG SKAP1 SLAMF1 SLAMF6 SLAMF7 SLBP SLC11A1 SLC25A15 SLC25A3 SLC25A37 SLC7A7 SMAD2 SMAD3 SMC4 SMPD3 SNAP47 SNCA SOCS1 SPA17 SPACA3 SPANXB1 SPIB SPINK5 SPN SPO11 SPOCK2 SPP1 SSX1 ST6GAL1 STAT1 STAT2 STAT3 STAT4 STAT5A STAT5B STAT6 SUSD3 SUV39H1 SYCP1 SYK SYT17 TAB1 TACC3 TAL1 TANK TAP1 TAP2 TAPBP TBK1 TBX21 TCF4 TCF7 TCL1A TCL1B TET2 TFAM TFE3 TFEB TFRC TGFB1 TGFB2 TGFB3 TGFBI THBD THBS1 THY1 TICAM1 TICAM2 TIGIT TIPIN TIRAP TK1 TLR1 TLR10 TLR2 TLR3 TLR4 TLR5 TLR6 TLR7 TLR8 TLR9 TMEFF2 TMEM97 TMPO TNF TNFAIP3 TNFRSF10B TNFRSF10C TNFRSF11A TNFRSF11B TNFRSF12A TNFRSF13B TNFRSF13C TNFRSF14 TNFRSF17 TNFRSF18 TNFRSF1A TNFRSF1B TNFRSF25 TNFRSF4 TNFRSF8 TNFRSF9 TNFSF10 TNFSF11 TNFSF12 TNFSF13 TNFSF13B TNFSF14 TNFSF15 TNFSF18 TNFSF4 TNFSF8 TNFSF9 TOLLIP TOP2A TOX TOX2 TP53 TPSAB1 TPTE TPX2 TRAF2 TRAF3 TRAF6 TRAT1 TREM1 TREM2 TRIB2 TSPAN32 TTK TUBB4B TXK TXNIP TYK2 TYMS UBE2C UBE2T UBE3A UBR7 UHRF1 ULBP2 UNG USP1 USP9Y VAV1 VCAM1 VEGFA VEGFB VEGFC VMO1 VNN2 VPREB3 VPS28 VSIG4 VSIR VTCN1 WARS1 WDHD1 WDR76 WT1 XBP1 XCL1 XCL2 XCR1 YBX3 YTHDF2 ZAP70 ZBED2 ZBTB16 ZC3H12A ZFP36L1 ZFP36L2 ZNF205 ZNF683
